Paper: PMC11996808
Source: Rummagene, which extracts columns of genes from supplementary tables. Genes are given as human symbols even where the study used another organism, and not in the table's order.

Column: fphar-16-1563561.nxml-TABLE_1-UpstreamRegulator
Genes (9): CEBPA, CITED2, CREB1, HOXA10, IRF6, SIRT1, SREBF1, SREBF2, STAT1
